Paper: PMC10241187
Source: Rummagene, which extracts columns of genes from supplementary tables. Genes are given as human symbols even where the study used another organism, and not in the table's order.

Column: crc-22-0469-s04.docx-0-Protein
Caption: (Fig. 2C). The ZKN-157–sensitive MYC targets with the highest positive charge density shown in **Supplementary Table S1**  Table showing the top 20 MYC gene targets with the highest positive charge density  Click here for additional data file
Genes (20): EIF4H RPL14 SNRPD2 SSB EIF2S2 SRSF7 NOP16 SRSF2 EIF1AX RPL18 RPS6 RPS10 EIF3J SERBP1 CBX3 RPL34 RPL22 RPL6 SNRPD1 SRSF1
